Source: Rummagene, which extracts columns of genes from supplementary tables. Genes are given as human symbols even where the study used another organism, and not in the table's order.

Genes (384): HYOU1, MT1A, TMEM278, LGR5, CD55, KLF11, HSPA5, FASN, TPT1, SULT1A4, HPS5, RBP5, RDH11, APOA4, GPX3, PLTP, RHOC, NAT8, SERPINI1, ALKBH6, PPARGC1A, VTI1B, IL17B, IAH1, TXNIP, RPL13A, PDIA2, GTPBP2, FOS, TMEM184B, HP, TMUB2, PCSK1N, DAD1, CYP1A1, DHCR7, MMAB, CP, ALDH16A1, OR2I1, TTYH1, SCNN1A, SLCO4C1, RRM2, ALDH1A1, PRAP1, PIK3IP1, LGALS3, GSN, SCARA3, FADS1, DUS3L, MICB, UPK3A, KDELR3, STRBP, ACOT1, NT5E, HSPB1, RFNG, MT1X, MT2A, DNPH1, IGF2, GAST, MTHFD2, MVK, SPP1, PODXL2, CRLF1, ZFHX3, F2RL1, PTGFRN, UBE2C, DPEP1, TFRC, ZC3H12A, NES, MGST1, APOF, SWI5, E2F6, GM2A, HMGCR, SULT1E1, SPINK1, C12orf75, PAQR9, PYM1, MASP2, NAP1L1, GJC2, GALNT11, HKDC1, MAT2A, PTS, C1S, FDPS, PRXL2A, NPNT, APOA2, TINAGL1, CIDEC, PRKAB2, S100A1, COLGALT2, LSS, CBY1, CPED1, NDRG4, KNG1, ABRACL, MERTK, MAP4K4, ACSS2, IL17RE, DIO1, CEP131, CYP4F2, CDH1, AFP, CLDN6, KANSL1, AGAP1, RTL8C, FN3K, SIN3B, TCF7, PET117, DLK1, S100A10, ZNF48, TAF1D, SIRT3, SLC39A10, FABP1, IGFBP6, MCM6, VNN1, UBD, H2AC11, SLC25A35, LRG1, S100A11, FAM114A1, NRP1, LGALS1, SAA2-SAA4, PHYH, COCH, AURKA, AHNAK, CLDN3, HMGCS1, MYO1A, COTL1, TTC17, PCOLCE, LAMP3, TMEM97, HSD17B7, OSCAR, TMT1A, CXCL8, PFKFB4, DHRS1, P2RY8, AP1M2, OLFML3, HCAR3, MAGED1, GCNT2, EPCAM, SEL1L, IDI1, SCD, IL1RN, CRIP1, SEC23A, SCPEP1, ETNPPL, PLIN5, PTPRN2, LOX, FAM171A1, SPSB3, PGLYRP2, MT1E, HSP90B1, CCL20, TMSB10, TMT1B, RHBDF1, TTR, SERPINA6, MAPKAPK5, NSDHL, ERG28, UGT2B10, STRADB, NOS3, MICA, ALDOC, HPX, GLO1, NPIPA7, CLDN4, IFRD1, HMGCS2, LIPA, YEATS4, KRT19, ACLY, ISM1, PRKAR1A, TCP11L2, SLC40A1, PNP, TMEM120A, RPSA, PABPC1L, C9orf85, IL32, CIDEB, SULT2A1, KRTAP3-1, SULT1C2, TUBB2B, TCEAL9, TNFSF9, APOA5, STBD1, AKR1B10, SDC4, SLC2A6, CLCN6, HES6, NICOL1, MFGE8, TMSB4X, TIMP2, XPNPEP2, TTPA, LYZ, CYP51A1, FGFR1, ELOVL6, COL16A1, ZNF511, PLS3, CETN2, GNPDA1, DKK1, CHADL, CYP3A5, SLC17A2, MSH6, SYNE4, TNS4, UGT2B11, LPIN1, STARD4, FDFT1, MACROH2A2, PTGR1, OGFOD3, RTN4IP1, CRELD1, IGFBP1, SNORC, FADS2, KLHDC7B, BMP4, MRPL35, BEST1, EXOSC5, PIR, LETMD1, MEP1A, PLG, DHRS4L2, SGK2, TIMM9, SQLE, LDLRAD1, CFL2, DXO, HPR, TUBA4A, CEMIP, CYP17A1, OXR1, ASRGL1, SLC16A13, DHRS4, RHOBTB3, SLC38A5, IRX3, H3C10, SERPINE1, C8G, S100A6, ERO1B, SOBP, TCEA1, CD14, ADAMTSL4, GOLGA8B, KLF6, WARS1, PLAU, H2AJ, TCEAL8, QPRT, ISM2, RNF157, GSTA1, NR2F1, TUBA1A, CLGN, NFKBIZ, ABHD4, APOBEC3C, IGFBP2, ARAF, APOL1, IFT25, PNPLA3, CYP2J2, IFI6, MVD, IRS1, ACAT2, BHLHE40, CD7, TMEM185B, TUBB2A, PCOLCE2, GCNT3, ADM, FNDC10, MT1G, FEN1, MAGEH1, SAA4, GIGYF2, LDLRAD3, ANKRD1, FAM3B, MARK4, ST3GAL1, MSMO1, MAOA, BEX3, DBI, MYL9, ALCAM, FAM177A1, MT1M, GCDH, JUN, SPARC, PROZ, TNNC1, SC5D, G6PD, ARL8A, PCK1, UGT2A3, LDLR, PMP22, APOA1, MT1F, PANK1, JUNB, SUSD2, ACSL4, RPS6, RPS16, CYP24A1, PCSK9, ALG14, ANKRD9, RPS3A
Column: 41540_2024_390_MOESM3_ESM.xlsx-RNASeq-mapped_geneID

Genes (385): EPCAM, ALG14, FN3K, S100A6, LYZ, MARK4, MAOA, RHOC, CYP2J2, PMP22, TMEM185B, SCARA3, HSPB1, MT1F, KANSL1, TNNC1, CRELD1, ISM1, GNPDA1, S100A11, MAGEH1, BEX3, MICB, IGFBP2, DPEP1, MEP1A, PRAP1, IL1RN, SPARC, ACLY, SQLE, MAP4K4, MERTK, SLC16A13, IL17RE, MYO1A, HMGCS2, APOA4, SYNE4, RHBDF1, ZNF511, C1S, FOS, COTL1, NICOL1, OXR1, EXOSC5, CLDN4, PTGFRN, TUBA4A, PLTP, CRLF1, TIMM9, MAPKAPK5, MMAB, STRBP, SIN3B, GSN, TTYH1, H3C10, MT1M, PABPC1L, RRM2, SULT2A1, IFRD1, FAM114A1, GPX3, GM2A, UGT2B11, LOX, SLC2A6, ERG28, DXO, PRXL2A, LAMP3, TXNIP, OGFOD3, ANKRD9, ARAF, C8G, PCOLCE, RNF157, KNG1, SOD2, TFRC, SPSB3, DKK1, LGALS3, SLCO4C1, CLDN3, AKR1B10, NES, FEN1, PCSK9, ISM2, NFKBIZ, CYP3A5, MT1X, FGFR1, TMT1B, MGST1, SC5D, PCK1, XPNPEP2, STRADB, ASRGL1, OSCAR, PCSK1N, SERPINE1, NPIPA7, CYP1A1, TPT1, RDH11, SCPEP1, JUNB, COCH, CCL20, SULT1E1, TNS4, LIPA, F2RL1, H2AJ, ELOVL6, CLCN6, PDIA2, RPL13A, FNDC10, DLK1, TUBB2A, ADM, PRKAR1A, SLC17A2, SERPINA6, S100A1, FABP1, SLC39A10, UGT2A3, HMGCR, IAH1, TTR, CYP17A1, LDLRAD1, C9orf85, NDRG4, HPX, HP, CBY1, FADS2, NPNT, CIDEC, C12orf75, TUBB2B, HSPA5, UBD, GIGYF2, MVK, GAST, OR2I1, PIK3IP1, IDI1, ACSL4, PCOLCE2, HES6, KLHDC7B, FAM171A1, TCP11L2, ACAT2, SLC40A1, CXCL8, ABRACL, CLGN, ALDH16A1, LDLRAD3, AURKA, VNN1, MVD, PLG, IL17B, TMSB10, NT5E, NR2F1, APOA5, CYP4F2, PFKFB4, BEST1, ZFHX3, LRG1, TTPA, JUN, TCF7, DHRS1, P2RY8, CYP51A1, MT1A, ETNPPL, HSD17B7, RPS16, DBI, KLF6, CP, PLIN5, MACROH2A2, SEC23A, SAA4, HYOU1, CYP24A1, AHNAK, OLFML3, TMEM184B, TTC17, MSMO1, CD55, NOS3, SWI5, ALCAM, TMEM120A, PNP, ACOT1, E2F6, APOF, SDC4, AGAP1, KRTAP3-1, FASN, TMUB2, HPR, DHRS4, CHADL, G6PD, IGFBP1, S100A10, RTN4IP1, LSS, CFL2, CEP131, RFNG, ERO1B, FADS1, RPS6, STARD4, SAA2-SAA4, SPP1, PIR, IRS1, TMT1A, IGFBP6, MCM6, ALKBH6, PNPLA3, SCNN1A, APOL1, WARS1, ADAMTSL4, TCEAL8, TCEAL9, MTHFD2, CEMIP, PODXL2, TMEM278, GTPBP2, GCNT3, PTPRN2, LDLR, PLS3, SCD, TMSB4X, CRIP1, LGALS1, SOBP, HSP90B1, CD14, DHRS4L2, HCAR3, PTGR1, MICA, CETN2, DUS3L, QPRT, LGR5, ZC3H12A, NAT8, MRPL35, UPK3A, PANK1, PHYH, IFT25, FDPS, BHLHE40, UBE2C, GCNT2, MT1E, MT1G, DHCR7, CD7, GALNT11, IGF2, PLAU, CIDEB, APOA1, TMEM97, SNORC, SLC38A5, RPS3A, PYM1, ALDOC, STBD1, LPIN1, DNPH1, PET117, H2AC11, TAF1D, MAGED1, ACSS2, AFP, SLC25A35, CDH1, SULT1A4, CLDN6, ARL8A, TUBA1A, VTI1B, MYL9, RPSA, GCDH, NSDHL, AP1M2, ANKRD1, SUSD2, MAT2A, SIRT3, COLGALT2, SGK2, KDELR3, MT2A, GSTA1, PPARGC1A, ST3GAL1, SERPINI1, GOLGA8B, IFI6, KLF11, ZNF48, SULT1C2, FAM3B, HKDC1, MSH6, GLO1, MFGE8, RTL8C, PROZ, YEATS4, PAQR9, TCEA1, PGLYRP2, APOA2, PRKAB2, LETMD1, MASP2, CPED1, TIMP2, APOBEC3C, FAM177A1, IRX3, HPS5, UGT2B10, BMP4, NRP1, COL16A1, GJC2, ABHD4, KRT19, SEL1L, PTS, FDFT1, SPINK1, ALDH1A1, DIO1, TINAGL1, RHOBTB3, HMGCS1, RBP5, TNFSF9, NAP1L1, DAD1, IL32
Column: 41540_2024_390_MOESM3_ESM.xlsx-RNASeq-gene_name

Genes (205): WDR77, RPLP0, RPS16, RPL15, RPL32, SUN2, OGDH, PTBP1, CHCHD3, FASN, P4HB, MFAP4, HSD17B12, RPL30, ANKHD1, TRMT6, RPLP1, PRKCSH, JUP, ACTA2, PPM1B, ACTC1, VIL1, WDFY3, RPL5, G3BP1, SLK, TUBB, ILF2, PKM, PDIA4, PHB2, ALDH18A1, PDIA6, EDC4, DHRS2, SLC3A2, AKR1B1, TRIM21, ECHS1, PRDX2, RPS19, YBX3, TMOD3, SLC25A1, MYH10, GET4, LYAR, RPL35A, SLC25A3, IMPDH2, INSYN2B, FUS, ALDH1B1, GIPC2, EPRS1, PLEC, CLNS1A, DDX3X, PRMT5, CHMP4B, CHMP1A, C18orf63, RPL34, NDUFV2, HNRNPC, RPL17, ACSL4, ACTBL2, KRT80, RPL21, TPM3, RPS4X, RPL14, MCOLN2, LDHA, RPL10A, HSPA9, SRSF5, COPG1, HSPA8, RPL28, PSMD4, RPS12, FN3K, DHX15, HNRNPU, IDH2, IQCC, DECR2, RPL23A, RPL11, RPS9, RPL12, RPS7, ASGR1, MRPL12, DNAJA1, BAG2, LAMP2, KCTD2, CABP4, CHGB, ACAT1, ST13, KRT18, EEF1A1, KRT13, RPN1, PDHB, TRMT61A, HSPE1, RPS8, H2BC12, SFPQ, NUDC, STAU1, RPL36, CCT2, BAG6, SND1, HYOU1, RPL27, KIF2B, PA2G4, ACTN4, LGALS3BP, PDIA3, RPS23, CYB5R3, S100A9, RRBP1, H2AC8, HADHA, PSMD1, HNRNPA1, RPL22, ARF4, KRT4, SPATS2L, SOD2, CTNND1, PABPC4, CCT6A, ATP5MF, PACSIN3, EDC3, AIFM1, CCAR2, RPS29, RPL36AL, PRPF8, SRSF3, RPS25, RPL23, SLC25A13, MOGS, RCN1, HSPD1, RPL9, SRP14, S100A7, RPL18A, RPL31, NUP210, LRP5, MYO1B, RPL10, RPS18, LMNB1, UBR5, RPL24, STK38, HSD17B4, GRPEL1, PPIB, H2AC13, BCAM, EEF1D, CDK5RAP2, FMR1, XRCC6, HNRNPR, DSP, RPL35, SLC25A5, RPS15A, RPS20, H4C6, PSMD3, RPL26, RPS14, RPS24, RPL8, FBXO31, RPS13, RPS10, RBM39, ILF3, EIF2S1, CROCC, MYO1C, RPLP2, ATP5PD, RPS3A
Column: 41540_2024_390_MOESM3_ESM.xlsx-IP-LFQ_1_5-Gene_Name

Paper: PMC11148063
